Source: Rummagene, which extracts columns of genes from supplementary tables. Genes are given as human symbols even where the study used another organism, and not in the table's order.

Genes (229): ACTMAP, ADAMTSL5, ADIPOR1, AGPAT1, AMZ2, ANKH, ANKRD17, ANTXR1, AP1S3, ARCN1, ARHGEF9, ARID2, ARNT, ATN1, ATXN2, ATXN2L, B4GALT6, BCL3, BRD4, C1orf210, C2CD3, C5orf22, C6orf136, CAMK1D, CCDC3, CCDC66, CCDC69, CCDC86, CCDC91, CCDC92, CCNK, CDC42SE1, CDK14, CHMP3, CNOT4, COX10, CRTC2, CRTC3, CYFIP2, CYP2S1, DBNDD1, DCP1B, DDIAS, DMTN, DPAGT1, DPM2, DUS4L-BCAP29, EFCAB14, EFNA2, EHD2, ELF4, ELK3, EMB, EMSY, ENTPD5, ETNK2, ETV1, F8, FAM131C, FAM135A, FAM222B, FGD1, FGFRL1, FOSL1, FOXJ3, FOXP4, FTL, FUT8, GAREM2, GATA2, GORASP2, GPR153, GRIN2D, GTF2A2, HBG2, HMGA1, HOMEZ, HUS1, IFNLR1, IGF2BP1, IL13RA1, IQCK, IQSEC2, KCTD13, KLF3, KLF5, LCLAT1, LINGO1, LMBR1, LRRC28, LSM12, M1AP, MAMLD1, MAPK1IP1L, MAST1, MBD6, MED14, METTL6, MLLT10, MOB3A, MOSPD3, MPV17, MSI1, MTNAP1, MYPOP, NAA60, NCOA6, NDE1, NDRG3, NEO1, NEURL1B, NFATC3, NFE2L2, NPAS2, NPRL3, NTAN1, NUMBL, PACS1, PAICS, PARM1, PATL1, PBX3, PCGF2, PDE8A, PELI1, PHC3, PHLDA1, PIAS2, PIGB, PLBD2, PLEKHB1, POGZ, POM121, PRDM4, PRKD3, PROSER1, PRR36, PRSS16, PTPN21, PXK, QSER1, R3HDM1, RAB1B, RAB37, RAPH1, RARA, RBBP9, RBPMS2, REEP1, RESF1, RFX7, RGMB, RHNO1, RIPOR1, RNF26, RNF38, RTL8A, SAP130, SCAF4, SDC3, SEC24B, SEC24D, SECTM1, SEMA6A, SEPTIN3, SERPINB8, SH3TC2, SIGMAR1, SIMC1, SKA3, SLAIN2, SLC25A23, SLC29A3, SLC35D2, SLC41A1, SMG7, SORBS3, SP2, SPAST, SRD5A3, SRR, STAM, STPG1, STRADB, STXBP1, SUPT20H, SYNPO, SYT7, TAB2, TAB3, TAF6, TBC1D13, TBC1D22B, TC2N, TCF12, TCF7, TECPR2, TFG, TGFB1I1, TIMM10B, TMEM131, TMEM161B, TMEM214, TMEM223, TNFSF12, TP53I11, TPP1, TSPAN18, TUBB4A, TUBGCP4, TXNDC12, UBE2J1, ULBP3, USP3, UTP4, VAMP2, VPS37A, WAC, WASF1, WASF2, WDR72, WIPF3, ZBTB33, ZBTB45, ZMIZ2, ZNF384, ZNF385A, ZNF488, ZNF580
Column: 41467_2024_53400_MOESM8_ESM.xlsx-Table_5-Y396E_Arsenite

Genes (333): ABITRAM, ABRAXAS1, ACER3, ACTMAP, ADAMTSL5, ADIPOR1, AGPAT1, ALG8, AMZ2, ANKH, ANKRD17, ANTXR1, AP1S3, ARCN1, ARHGEF9, ARID2, ARNT, ARSB, ATN1, ATXN2, ATXN2L, B4GALT6, BBOF1, BCL3, BICRAL, BMERB1, BRD4, C1orf210, C2CD3, C5orf22, C6orf136, CAMK1D, CAPN5, CCDC3, CCDC6, CCDC66, CCDC69, CCDC86, CCDC91, CCDC92, CCNK, CCSER2, CD44, CDC42SE1, CDK14, CDK16, CHAMP1, CHMP3, CHRAC1, CHST11, CILK1, CIZ1, CNOT4, COX10, CRTC2, CRTC3, CYFIP2, CYP2S1, DBNDD1, DCAKD, DCP1B, DDIAS, DENND2D, DIMT1, DMTN, DPAGT1, DPM2, DRAM2, DUS4L-BCAP29, DVL3, EFCAB14, EGR3, EHD2, ELF4, ELK3, ELK4, EMB, EMSY, ENAH, ENTPD5, EPN3, ETNK2, ETV1, F8, FAM131C, FAM135A, FAM222B, FBXL20, FGD1, FGFRL1, FOSL1, FOXJ3, FOXP4, FTL, FUT8, FYRD1, GAREM2, GCH1, GOLM2, GOLPH3, GORASP2, GPR153, GRIN2D, GTF2A2, HBG2, HGSNAT, HMGA1, HMGA2, HOMEZ, HS2ST1, HUS1, IFNLR1, IGF2BP1, IL13RA1, IQCK, IQSEC2, KCMF1, KCTD13, KIAA0040, KLF3, KLF5, KMT2E, KRAS, LCLAT1, LINGO1, LMBR1, LMLN, LRRC28, LSM12, M1AP, MAMLD1, MAPK1, MAPK1IP1L, MARCHF8, MAST1, MBD6, MBNL1, MED14, METTL6, METTL9, MLLT10, MOB3A, MOSMO, MOSPD3, MPV17, MSI1, MTMR6, MTNAP1, MUC3A, MYD88, MYPOP, NAA60, NCOA6, NDE1, NDRG3, NEO1, NEURL1B, NFATC3, NFE2L2, NIPAL2, NME4, NPAS2, NPRL3, NTAN1, NUMBL, NXT2, OSBPL9, PABPC1, PACS1, PAICS, PARM1, PATL1, PBX3, PCBD1, PCGF2, PDE4B, PDE6D, PDE8A, PELI1, PHC3, PHF21A, PHLDA1, PIAS2, PIGB, PLBD2, PLEKHB1, POGZ, POLR2A, POM121, POM121C, PRDM2, PRDM4, PRKD3, PROSER1, PRR36, PRRG1, PRSS16, PRXL2C, PSMD5, PTPN21, PXK, QSER1, R3HDM1, R3HDM2, RAB1B, RAB37, RAI14, RANBP9, RAPH1, RARA, RBBP9, RBPMS2, REEP1, RESF1, RFX7, RGMB, RHBDD1, RHNO1, RIPOR1, RNF111, RNF125, RNF26, RNF38, RTL8A, RTL8C, RUNX1, SAP130, SCAF4, SCAMP1, SCMH1, SDC3, SEC24B, SEC24D, SEC31A, SECTM1, SEMA6A, SEPTIN3, SERINC2, SERPINB8, SHOC2, SIDT2, SIGMAR1, SIMC1, SKA3, SKAP2, SLAIN2, SLC16A7, SLC25A23, SLC25A43, SLC29A3, SLC35D2, SLC41A1, SMG7, SMIM10L1, SMURF1, SORBS3, SOX12, SP2, SPAST, SPATS2L, SRD5A3, SRR, SSH3, ST7, STAM, STPG1, STRADB, STXBP1, SUPT20H, SYNPO, SYT7, TAB2, TAB3, TAF6, TBC1D13, TBC1D22B, TC2N, TCF12, TCF7, TCTN1, TECPR2, TET2, TFG, TFPI, TGFB1I1, TICAM1, TIGD2, TIMM10B, TMEM131, TMEM143, TMEM161B, TMEM214, TMEM223, TNFSF12, TP53I11, TP53INP2, TPD52, TPP1, TSPAN18, TUBB4A, TXNDC12, UBAP2L, UBE2J1, UBXN2B, ULBP1, ULBP3, ULK2, USF3, USP3, USP8, VAMP2, VIPAS39, VPS37A, WAC, WASF1, WASF2, WDR72, WIPF3, WNK1, XPR1, YLPM1, ZBED3, ZBTB33, ZBTB45, ZFP36L1, ZMIZ2, ZNF280C, ZNF33B, ZNF384, ZNF385A, ZNF385B, ZNF467, ZNF580
Column: 41467_2024_53400_MOESM8_ESM.xlsx-Table_5-RQ_Arsenite

Paper: PMC11490574 (part 3 of 3)
